Paper: PMC3410033
Gene lists read by software from the paper's tables and supplementary files (Rummagene). Names were converted to human gene symbols, whatever the organism studied; row order is not kept.

Column: 13669_2012_Article_16.pdf-1-Table_1_continued
Genes (25): BNC2, CCL21, CD40, COMT, ESR1, ESR2, FGF1, FGF2, HLA-DRB1, HSD17B1, HSD17B2, IGF1, IGF1R, IGF2, IRF5, IRS2, LHB, NOS3, STAT4, TGFB1, TNFRSF11B, TNFRSF1B, TNFSF10, TNFSF13B, VDR
